Paper: PMC5774134
Source: Rummagene, which extracts columns of genes from supplementary tables. Genes are given as human symbols even where the study used another organism, and not in the table's order.

Column: 13039_2018_357_MOESM2_ESM.xlsx-variants-gene; 13039_2018_357_MOESM2_ESM.xlsx-variants-gene_id
Caption: Mutation screening of 6**2**  Annotation table of 338 called SNP variants from 62 leukemia-associated genes detected NGS Leukemia panel from Sistema Genómicos. (XLSX 91 kb)
Genes (51): KHDC4 CALR NOTCH1 SHOC2 SETDB1 MAZ NF1 GNB1 TP53 ACAA1 TPM2 ZRSR2 GNAS STAG1 KIF22 CA9 MKRN2 TLR9 MYD88 CUX1 KMT2A RAF1 POU2F2 CEBPA RIT1 MAP2K1 MFSD11 BCORL1 POU4F1 SMC3 SETBP1 FMN2 ELF4 TTC36 CNOT3 CSDE1 BCOR NPM1 DNAH9 STAG2 AKAP13 DNMT3A EZH2 MAP1B SOS1 SETD2 CREBBP PHF6 HTT TET2 ASXL1

Column: 13039_2018_357_MOESM2_ESM.xlsx-variants-hgmd_disease
Caption: Mutation screening of 6**2**  Annotation table of 338 called SNP variants from 62 leukemia-associated genes detected NGS Leukemia panel from Sistema Genómicos. (XLSX 91 kb)
Genes (5): GNAS CNOT3 TP53 EZH2 DNAH9
